Paper: PMC4563148
Source: Rummagene, which extracts columns of genes from supplementary tables. Genes are given as human symbols even where the study used another organism, and not in the table's order.

Column: fpsyt-06-00121.nxml--Gene
Caption: Table **1**  Selected genes altered in ASD, correlated with immune functionMETPTENTSC1TSC2HLA-DRB4MIFC4B
Genes (7): C4B TSC2 TSC1 MIF PTEN MET HLA-DRB4
